Paper: PMC8333042
Source: Rummagene, which extracts columns of genes from supplementary tables. Genes are given as human symbols even where the study used another organism, and not in the table's order.

Column: 41598_2021_95197_MOESM1_ESM.docx-2-Ensembl_ID
Caption: were re-tested independently in two secondary SARS-CoV-2 coronavirus assays using the Luminex ARIES® platform: **1**  Supplementary Information
Genes (17): AMPD2, CD22, CNN1, CPNE5, EN2, FBXO44, FCRL5, GRM4, KLK1, KLK2, LTA, MEIS3, PCSK6, PTGER1, SEPTIN4, TINAGL1, TLE3

Column: 41598_2021_Article_95197.nxml--Ensembl_ID; 41598_2021_Article_95197.nxml--Gene_Symbol
Caption: In this analysis, a total of 2,155 genes (484 genes with positive correlations and 1,**6**)  Top 20 genes with negative correlations between viral load and expressionTCEA2AK1RPL18AP1PLAC4PRRT2CBX7PEPDEFR3BPIN1GHDCZNF426CDCA8FSTL3SLCO2B1NOC2LP1AC091951.1PEX12PRG4C7orf50PACSIN3
Genes (20): CMPK2, EIF2AK2, GBP1, IFI44L, IFI6, IFIT1, IFIT3, IFITM1, IFITM3, ISG15, MX1, OAS2, OAS3, PARP14, PARP9, PLSCR1, RSAD2, STAT2, TRIM22, XAF1

Column: 41598_2021_Article_95197.nxml--Ensembl_Id; 41598_2021_Article_95197.nxml--HGNC_symbol
Genes (16): AK1, CBX7, CDCA8, CHLSN, EFR3B, FSTL3, GHDC, PACSIN3, PEPD, PEX12, PIN1, PRG4, PRRT2, SLCO2B1, TCEA2, ZNF426

Column: 41598_2021_Article_95197.nxml--HGNC_Symbol
Genes (20): AFF4, ARAP2, CFH, CFLAR, DOP1A, ERAP1, HERC6, IFIT1, PARP4, PNPT1, RIGI, RIPK1, SLC25A28, SLC35A1, SMC5, SRSF7, TRIP12, UBA6, ZNF644, ZNFX1
